Paper: PMC4840232
Gene lists read by software from the paper's tables and supplementary files (Rummagene). Names were converted to human gene symbols, whatever the organism studied; row order is not kept.

Column: v1.xml-Table_3-Gene
Genes (10): CD1A CDNF DIPK2A FANCC HSPA14 IQCF3 PEX2 SLIT1 SNX20 TRMT5
